Paper: PMC9914184
Source: Rummagene, which extracts columns of genes from supplementary tables. Genes are given as human symbols even where the study used another organism, and not in the table's order.

Column: Table1.xlsx-ischemic_stroke-related_genes-drugbank
Caption: Click here for additional data file
Genes (118): RCAN1, SLC6A4, RPS6KA3, SLC22A7, SERPINA7, CES1, ABCC4, MPO, IKBKB, AGTR1, HDAC2, ABCC2, UGT1A6, CHRM1, F2, CYP2C18, CYP2J2, PCNA, GRIN3A, CACNA1D, MAOB, VKORC1, DPP4, SLCO1B1, KCNMA1, DDC, UGT2B4, CYP1A2, ADRA1B, ORM1, PLG, F10, PDE1A, CASP3, SLC38A1, PDE1B, UGT2B17, CHRNA3, SLC22A12, UGT1A1, NR1I2, CALM1, ABCB11, PDE10A, ACE, CYP2D6, EDNRA, CASP1, CACNA1C, CYP3A4, UGT2B15, SLC15A2, CYP2C9, SFRP4, CACNA2D1, BDKRB1, PDE4A, CHRM2, SLC2A9, SLC16A1, SLC5A2, ADA, UGT1A9, NAT2, NQO2, NAA16, SLCO2B1, PTGS2, CCND1, CYP2B6, FAM110A, ADRA1D, SLC22A1, SLC15A1, CYP2E1, MT2A, ABCC1, CHRM4, SLC22A11, TNFAIP6, CYP3A7, CYP2C19, PCSK9, AHR, SLC22A2, CHRNA7, TP53, CHRNA4, ADRA1A, CHRM3, SLC22A8, AKR1C1, CYP3A5, HMGCR, CACNB2, DRD2, RYR1, BCHE, P2RY12, UGT1A10, NFKBIA, UGT2B7, SLCO1A2, SLCO1B3, CES2, MYC, ABCC5, EPHB2, PDE5A, SERPINE1, ABCG2, PLAUR, NR1I3, SLC12A3, CCNA2, CHRM5, PTGS1, FGA

Column: Table1.xlsx-ischemic_stroke-related_genes-genecard
Caption: Click here for additional data file
Genes (447): ITGA2, EDNRB, CEP152, IDH1, MEF2A, HIF1A, ACTB, SLC6A4, HBB, MYH11, TTR, ACE2, RFC2, IL12B, CLCN2, ATP1A2, NPPA, P2RY12, SPG7, NOTCH1, SRRT, MTOR, HSPA1A, CCL3, MMP3, REN, RAD51, KDR, ITGAM, MEF2C, ALOX5, CYCS, SST, APOB, SLC1A2, ERCC1, CCL11, TSC1, ADORA3, PLG, FGB, RAP1B, TEK, IL1B, CAV1, PROC, HFE, GPT, KCNJ5, LDLR, PTPN11, PRNP, AKT1, ESR1, AGTR1, LIPC, FCGR2A, NTF3, AOC3, RNF213, LRP6, TSPAN33, SERPINE1, F10, PDGFRB, RPS27A, RAF1, GUCY1A1, MT-ND4, F9, TGFBR1, PROM1, ABCG5, KIT, HLA-B, MAPK8, CXCR4, HEY1, PLAU, PDE4D, COMT, CDK5RAP2, ABCC6, F12, LEP, CXCL12, FOS, HLA-DRB1, PSEN1, KNG1, CLIP2, MT-CO3, SLC2A10, MT-ND6, FGF2, PDE5A, CYP2C19, JAG2, MAPK3, CHAT, COL4A1, PRTN3, RETN, PLA2G7, ABCA1, TSPO, SCARB1, CD34, PLA2G6, SYP, IL4, MAP2K1, IL1RN, HTRA1, HSPA4, ENG, AIF1, ADRB3, MT-ATP6, ADA2, PON1, GSR, CXCL8, TET2, EPO, FMR1, LGALS3, ENO2, PROCR, NGF, AGT, F5, ALOX5AP, AGER, LCAT, TP53, PIGA, CLU, ACTA2, AQP4, PF4, FGA, PSAP, TNFRSF1A, STIL, CD40LG, RTN4, CASP3, THBD, LRP8, CTNNB1, SMARCA4, ITGA2B, SORT1, F13A1, CASP9, KITLG, NOTCH3, MEFV, F2R, MTR, TGFB1, SMAD3, SELL, C4A, ITM2B, CALR, MPL, FBN1, GLA, ATRIP, APOH, IDE, GAD1, EPOR, TBL2, ADD1, EGFR, TNFRSF12A, MGP, MTHFR, HRAS, STAT3, HMOX1, ADAMTS13, GP6, KCNA5, GATA4, RBFOX3, EDN1, CFLAR, TH, PHACTR1, PTEN, SIRT1, VCP, ENPP1, CD40, MAPT, ACSL4, INS, GAPDH, VWF, FN1, FGFR2, C1S, LRP1, PLAT, IL18, GNB3, DPM1, EDNRA, VKORC1, DLL3, MAPK14, SOD1, APOC3, HEYL, MMP9, OCLN, SLC20A2, LIMK1, GHRL, SLC2A1, LTA, MT-ND5, NF2, CRP, NOTCH2, CYP2C9, HP, SNCA, CCL2, F8, MBP, HMGB1, ASPM, CYP11B2, COX5A, DLL1, NOS2, MB, EHHADH, GRIN2B, SERPINI1, LPA, MME, CST3, STXBP1, IFIH1, ERCC6, ENTPD1, NOTCH4, TGFBR2, WRN, LOX, JAK2, AVP, CTLA4, POLG, PPIG, AGTR2, PDGFB, MFAP5, TSC2, GABRA1, IGF1, IL10, TBXA2R, CD36, THBS1, SCN5A, MT-CYB, CEP135, AMPD1, PRKCH, HGF, MT-ND1, MMP2, KRIT1, TNNI3, FABP3, F3, CASK, SERPIND1, TLR2, NOS3, ADORA2A, HBA1, PAX6, CASP1, FAS, BCHE, SMAD4, HMGCR, HTR2A, TERT, CPAP, KRAS, ADM, GRIN2A, THPO, LPL, SPP1, CBS, PAFAH1B1, GBA1, RAP1A, IL12A, IL6, PTGS1, CYP3A5, JAG1, SH2B3, CACNA1A, COL3A1, ACVRL1, TIMP2, CHKA, BMP7, TIMP1, GP1BA, PLP1, PTH, SELP, NES, MBL2, ANGPT1, TLR4, CREB1, PPARA, MVK, PECAM1, ADRB2, COL4A2, TREX1, PROZ, SERPINA3, PTPN22, COG2, CALCA, CYP27A1, ALDH2, OLR1, ACHE, PIK3C2A, RBPJ, ITGB3, MT-CO1, DLL4, BRAF, SOD2, TNNT2, NGB, MYH7, MMP1, ICAM1, TGFB2, PRKG1, HEY2, GFAP, PIK3CA, PSEN2, TNF, VEGFA, ANXA5, IDH2, NOS1, MYLK, GSN, CHKB, NPPB, SERPINF2, APOA1, EGF, APP, NR3C1, CDH5, CD59, ATN1, SULT1A3, MAP2, CNR1, POMC, MCPH1, LMNA, CP, NRXN1, SELE, PDE3A, PPBP, BACE1, GJA1, GDNF, LGALS2, ARSA, CCL5, CETP, TTN, LCN2, FLT1, ACE, IFNG, MT-CO2, GNLY, CSF3, HLA-DQB1, SRC, CFH, ALB, F2, MYBPC3, HSD11B2, PTGIS, NFE2L2, DARS2, IL17A, ITGB2, CD14, VCAM1, PON2, BDNF, DRD4, ADORA1, KCNQ1, PTGS2, GJA5, ITGB1, ADIPOQ, CDKN2A, CAT, F7, SERPINC1, CCM2, CR1, NPY, PCSK9, APOE, MPO, S100B, TGFB3, PPARG, HLA-A, MLX, TRPV4, ELN, DCX

Column: Table1.xlsx-ischemic_stroke-related_genes-OMIM
Caption: Click here for additional data file
Genes (46): GATM, HTRA1, GCLM, ICAM1, COL4A2, CD36, FOLR1, CERCAM, ESR1, GP1BA, F2, TNFSF4, ITGB3, CCM2, PDE4D, SNAP29, F7, ADD3, LGALS2, MEF2C, ACE, PRNP, APP, GAD1, CST3, BCAP31, SLC6A8, KRIT1, TNF, GCLC, NDUFAB1, F13A1, NOS3, NOTCH3, TREX1, PRKCH, KANK1, LTA, PDCD10, QARS1, PSMA6, F5, ALOX5AP, LRP8, GAMT, OLR1

Column: Table1.xlsx-ischemic_stroke-related_genes-Summary_of_three_databases; Table1.xlsx-ischemic_stroke-related_genes-ischemic_stroke-related_genes_delete_repetition
Caption: Click here for additional data file
Genes (557): RYR1, FABP3, PDE5A, TLR4, TSPO, KCNQ1, SULT1A3, PDE1B, F7, CLU, SLC22A7, HDAC2, SMAD4, CYP2C18, LIPC, MTR, TLR2, APP, TGFB1, DCX, SLC38A1, RAD51, ACTA2, SLC2A9, NR3C1, SLC22A8, PDGFB, FBN1, F9, CYP2E1, SLCO1B1, ORM1, HEYL, CLIP2, PLA2G6, UGT2B15, PRKG1, ADA2, AHR, ADD3, IL10, HMGB1, JAK2, PTGS2, LPA, KNG1, EDN1, CYP2D6, MAP2, TTN, BDKRB1, DARS2, MTOR, RPS27A, WRN, GRIN3A, RBPJ, ACSL4, STIL, PPARG, F8, ADAMTS13, ITGB1, SLC22A1, PPBP, CETP, ADRA1B, SERPINA3, MT-ND6, CDK5RAP2, CEP152, FAM110A, ABCC4, APOE, TERT, ADRA1A, GCLM, SORT1, MME, ALB, PAX6, BCAP31, CDKN2A, PTGIS, COL4A2, IL6, CXCL8, GP6, ENG, MT-ND5, VEGFA, CERCAM, UGT1A9, HSPA4, CES1, CACNA1A, ADORA3, TBL2, BDNF, CP, SPP1, SOD2, CHAT, HTR2A, CASP9, CCNA2, AMPD1, CACNA1C, MAPK14, DDC, ALDH2, AGTR2, ELN, LEP, F2R, S100B, AGT, KCNMA1, IFNG, CHKA, SLC20A2, MTHFR, MYLK, ESR1, PDGFRB, HLA-DRB1, F12, VWF, SERPINF2, CYP27A1, SH2B3, CXCR4, IDH2, HEY2, EDNRA, STXBP1, ABCC6, PTH, PTPN11, MEF2A, SLCO1B3, SST, UGT2B4, SLC22A2, HBA1, MPL, MYH7, RFC2, HP, MBP, MAPK8, TET2, INS, RTN4, ABCG2, CST3, SYP, ADRB3, UGT1A1, OCLN, NGB, MFAP5, SNAP29, CASK, PLAUR, MT-ND4, CASP3, GATM, IL18, MEFV, PLP1, PROM1, ADA, COL3A1, PCSK9, PLA2G7, CFLAR, LRP1, AGER, PROCR, GP1BA, FMR1, CR1, CHRNA7, THBD, CACNB2, SLC2A1, SLC6A4, KITLG, TNFSF4, IL1RN, VCAM1, BCHE, NTF3, SLCO1A2, APOA1, VCP, GNLY, SRC, NAA16, LIMK1, BACE1, AQP4, SELL, GATA4, SLC2A10, GDNF, NOTCH4, HBB, GSR, CYP1A2, THBS1, RAF1, HGF, ADM, IL17A, RCAN1, CHKB, HMOX1, TRPV4, GPT, CYP2C9, CYP3A7, ADRA1D, PSEN1, IL12A, GJA5, ITGB2, SLC16A1, SLC15A1, HSD11B2, SCARB1, CPAP, SRRT, CD40LG, CNR1, TH, GAMT, RAP1A, REN, DLL1, EDNRB, NDUFAB1, CEP135, MT-CO1, GFAP, ENO2, F5, ALOX5AP, TNFRSF12A, NGF, HTRA1, HSPA1A, ADORA1, AIF1, MAOB, NFKBIA, NPPA, HLA-A, PRNP, FGF2, NOTCH2, CD59, FGB, CYP3A5, CALR, THPO, TNF, GNB3, ACTB, COG2, F2, POLG, QARS1, TBXA2R, NOTCH1, TREX1, ERCC6, MAP2K1, SLC12A3, HEY1, IDH1, NR1I2, TP53, ITGA2, MT-CO3, APOC3, NQO2, LRP6, CES2, ANXA5, ADRB2, NOS3, CD14, ADORA2A, UGT1A10, TGFBR1, PF4, SLC22A12, CDH5, PDCD10, CLCN2, MMP1, CHRM5, SLC6A8, DRD2, PECAM1, EHHADH, TGFB2, CAT, PPIG, CRP, KCNA5, BMP7, ABCG5, CYP2C19, EGFR, STAT3, PCNA, KIT, ITGB3, GUCY1A1, PLAU, APOB, CALM1, PON2, MGP, CACNA1D, NPY, HLA-B, PDE4D, TIMP2, ICAM1, PROC, DPM1, GAD1, MPO, KDR, FCGR2A, JAG2, LCAT, MB, IL12B, CFH, SPG7, LDLR, IL1B, FGA, COMT, SELE, MT-ATP6, NPPB, MYH11, LOX, DPP4, ACHE, CYP2J2, CD40, ITGAM, CAV1, CHRNA4, FOLR1, PTGS1, C4A, FGFR2, LMNA, ITM2B, GCLC, RPS6KA3, ADD1, GAPDH, CYCS, ACVRL1, ENTPD1, PHACTR1, PIGA, NAT2, ITGA2B, FN1, DRD4, CCM2, PSMA6, TGFBR2, TEK, MMP2, CHRNA3, CYP3A4, PTPN22, CD36, FLT1, PRKCH, MT2A, EPOR, MMP3, MYBPC3, CYP2B6, PROZ, ABCC1, IFIH1, CASP1, SLC22A11, F13A1, TSC1, NES, JAG1, MMP9, CHRM2, KANK1, CCL2, POMC, IDE, TGFB3, TIMP1, GHRL, AKR1C1, CTLA4, GSN, CYP11B2, KRIT1, ABCB11, AGTR1, MLX, PIK3C2A, MCPH1, AOC3, CCL5, ANGPT1, GRIN2A, SERPINA7, TNFAIP6, SNCA, HRAS, PON1, C1S, NOTCH3, FAS, GLA, CHRM1, TNNI3, ARSA, EPHB2, UGT1A6, PIK3CA, SOD1, SELP, NFE2L2, LPL, SLC1A2, RNF213, LRP8, LCN2, ABCC5, TNFRSF1A, ATRIP, PLAT, CHRM4, CHRM3, GABRA1, SFRP4, CACNA2D1, IGF1, MT-ND1, PSEN2, TSC2, CTNNB1, COX5A, LTA, IL4, SLCO2B1, SIRT1, PTEN, PDE10A, MVK, GJA1, ACE, SMARCA4, PDE4A, CCL11, LGALS3, COL4A1, ACE2, IKBKB, GBA1, F10, KRAS, SLC5A2, SLC15A2, PSAP, DLL3, CXCL12, MEF2C, HFE, LGALS2, CCL3, ABCC2, VKORC1, ALOX5, MT-CYB, KCNJ5, ENPP1, EPO, CREB1, SMAD3, CBS, SERPIND1, P2RY12, APOH, TNNT2, NRXN1, PDE3A, PDE1A, CALCA, FOS, HIF1A, NR1I3, BRAF, EGF, GRIN2B, CCND1, PPARA, DLL4, ASPM, UGT2B7, PAFAH1B1, AVP, TSPAN33, MBL2, CSF3, NF2, CD34, OLR1, RBFOX3, NOS1, HLA-DQB1, MAPK3, HMGCR, ABCA1, ADIPOQ, F3, MAPT, ATN1, NOS2, SERPINE1, SERPINI1, SCN5A, AKT1, RAP1B, ERCC1, MT-CO2, TTR, ATP1A2, PRTN3, PLG, UGT2B17, MYC, RETN, SERPINC1

Column: Table1.xlsx-core_targets-Common_targets_of_Phenolic_acids_and_ischemic_stroke
Caption: Click here for additional data file
Genes (199): NQO2, PTGS1, PIK3CA, ITGA2, GDNF, GCLC, MPL, GBA1, FN1, F10, BRAF, IKBKB, IL18, LIPC, TGFB1, CXCL8, P2RY12, CHRM2, NOS2, SLC1A2, VEGFA, SELP, CYCS, CYP2C9, RAF1, NOTCH1, PTPN22, PDE10A, PDCD10, CASP3, SELE, SOD2, TERT, AHR, CYP3A4, GPT, SLC6A4, MAPK14, HDAC2, AGER, SMAD3, CD14, MMP9, PLAU, CYP2D6, COMT, ACHE, SLC5A2, IFNG, CRP, CHRM3, PTEN, DRD2, APP, NPPA, HMOX1, ICAM1, ADORA3, CHRM1, BDNF, LRP6, HMGCR, AOC3, PTGS2, ITGB2, AGTR2, TBXA2R, AKR1C1, CCNA2, REN, FAS, CYP2J2, TLR2, CASP1, TP53, DRD4, GCLM, IL4, TTR, KIT, ITGAM, CTNNB1, BACE1, SULT1A3, HIF1A, MME, ALOX5, TNF, ALB, CASP9, IDE, SIRT1, MPO, UGT1A10, TNNI3, MTOR, PROCR, IL17A, MAPK8, RPS6KA3, ALOX5AP, MAPT, MB, CYP2E1, JAK2, IL12B, MAPK3, ABCC1, FGFR2, EGFR, CAT, PTPN11, F2, HRAS, ITGB1, ITGA2B, IL6, TGFBR1, MMP2, IL1B, ESR1, SLC16A1, EDNRA, ABCG2, PDE4A, IL10, ADRA1D, FLT1, DPP4, GSR, F7, HLA-A, CYP1A2, ACE, BCHE, ADA, PDGFB, AKT1, EDN1, SLC2A1, EDNRB, F3, NOS3, NFE2L2, ADRB3, TH, FOS, PDE4D, FOLR1, NR3C1, MAP2K1, TLR4, ADRB2, CNR1, MMP1, ACTA2, ADORA1, PCNA, COL3A1, APOB, HTR2A, PDE5A, SRC, ALDH2, CCL2, SERPINE1, CCND1, ADRA1A, S100B, CHRNA7, CCL3, PPARG, SELL, CXCR4, MAOB, ACE2, CYP2C19, KDR, F9, VCP, CHAT, ITGB3, NFKBIA, PLG, PRKCH, SOD1, LGALS3, AGTR1, ADORA2A, TGFBR2, EPO, MMP3, HMGB1, FGF2, STAT3, ACVRL1, TNNT2, PPARA, SNCA
